Gene lists read by software from the paper's tables and supplementary files (Rummagene). Names were converted to human gene symbols, whatever the organism studied; row order is not kept.

Genes (1959): A4GALT, AAMP, ABCC2, ABCC4, ABCF1, ABCF3, ABHD10, ABHD17C, ABHD4, ABHD6, ABRAXAS1, ACADS, ACAP2, ACAT1, ACAT2, ACBD3, ACLY, ACO1, ACOT11, ACOX1, ACSL1, ACTR3B, ACTR5, ACTR6, ACTR8, ADA, ADAR, ADARB1, ADAT3, ADCK5, ADGRE2, ADK, ADM, ADNP2, ADPRHL1, ADSL, AEN, AFG2B, AFG3L2, AFMID, AGO2, AGPAT5, AGRN, AGTPBP1, AGTRAP, AIF1L, AK1, AK3, AKAP1, AKAP8L, AKIRIN2, AKR1B1, ALDH18A1, ALDH3B1, ALDOC, ALG1, ALG3, ALG8, ALKBH8, AMD1, AMMECR1, AMPD3, ANAPC13, ANAPC5, ANGEL1, ANGPTL4, ANKIB1, ANKRD13A, ANKRD13B, ANKRD13C, ANKRD39, ANKRD46, ANP32A, ANP32E, ANXA10, ANXA7, AP1M2, AP1S1, AP3S1, APBA3, APBB1, APLP1, AQR, ARAP1, ARC, AREG, ARFGAP2, ARG2, ARHGAP19, ARHGAP26, ARHGAP27, ARHGAP39, ARHGEF12, ARHGEF19, ARHGEF26, ARHGEF4, ARID3A, ARID5A, ARID5B, ARL14EPL, ARL6IP5, ARLN, ARMCX5, ARPP19, ARRB1, ASAH1, ASAP1, ASAP3, ASB13, ASCC1, ASF1A, ASPHD1, ASPHD2, ASPNAT, ASRGL1, ASS1, ATAD2, ATAD3A, ATAD3B, ATF3, ATF5, ATG12, ATG14, ATG4C, ATIC, ATMIN, ATP13A1, ATP1A3, ATP2A3, ATP2B4, ATP6V0C, ATP6V1A, ATP6V1B2, ATP6V1C1, ATP6V1F, ATP8B1, ATP8B2, ATP9A, ATPAF1, ATPSCKMT, ATXN3, ATXN7L3B, AVPI1, AZIN1, B3GNT5, B4GALT1, B4GALT3, B4GALT5, BAG1, BAIAP3, BAMBI, BANP, BAX, BAZ1A, BBC3, BBS10, BCAS4, BCCIP, BCL2L11, BCOR, BEX2, BEX3, BFAR, BIN1, BLCAP, BLMH, BLOC1S2, BLOC1S3, BLOC1S4, BLTP2, BLVRB, BMP4, BNIP3L, BOK, BOP1, BORCS6, BPNT1, BPTF, BRD1, BRD3OS, BRK1, BRSK1, BTN3A2, BUD23, C11orf58, C19orf53, C1D, C1QL1, C1QL4, C1orf198, C1orf210, C1orf74, C21orf91, C2orf69, C6orf120, C6orf132, C6orf141, C8orf33, C8orf82, CA2, CABLES1, CACNA2D2, CAD, CAMK2N2, CAMLG, CAMSAP3, CAPG, CAPN15, CAPN5, CAPRIN1, CAPZA1, CARMIL2, CARNMT1, CASP7, CBARP, CBR4, CBX2, CBX4, CCAR1, CCDC112, CCDC12, CCDC14, CCDC3, CCDC34, CCDC43, CCDC47, CCDC50, CCDC66, CCDC85B, CCDC88C, CCDC9, CCNE1, CCNE2, CCNK, CCNP, CCNYL1, CCS, CD40, CD55, CD81, CDA, CDC14B, CDC37, CDC5L, CDCA7L, CDH1, CDIP1, CDK5RAP1, CDPF1, CDR2L, CDV3, CDX2, CEBPZ, CEP68, CEPT1, CERS4, CERT1, CES2, CFAP263, CFAP298, CFAP418, CFD, CFL2, CHAC2, CHCHD4, CHCHD7, CHD5, CHD8, CHEK2, CHKA, CHM, CHPT1, CHRAC1, CHRNA5, CIAO3, CIAPIN1, CIB2, CIBAR1, CILP2, CITED2, CKB, CKMT1A, CKMT1B, CKS2, CLCN6, CLCN7, CLDN7, CLEC11A, CLIC3, CLINT1, CLN6, CLN8, CLNS1A, CLOCK, CLP1, CLPX, CMSS1, CNDP2, CNIH1, CNOT10, CNOT4, COA4, COA7, COCH, COG8, COL4A5, COMMD1, COMMD10, COMMD5, COMMD8, COMMD9, COPZ1, COQ8A, CORO6, COX14, COX15, COX6C, COX7A2L, CPE, CPLX1, CPOX, CPSF1, CPT1A, CPT2, CRABP2, CRAT, CREB1, CRIP2, CRIPT, CRY1, CRY2, CRYZ, CSAD, CSE1L, CSRP1, CSTB, CSTF1, CSTF2T, CSTF3, CTBP2, CTC1, CTDP1, CTH, CTIF, CTNS, CTR9, CTSL, CUL1, CUTC, CXADR, CYB561D2, CYB5A, CYB5D1, CYBRD1, CYC1, CYP20A1, CYP4F22, CYRIB, CYSTM1, DAB2IP, DAGLB, DALRD3, DAPK3, DARS2, DCAF12, DCAF13, DCAF16, DCAF4, DCTPP1, DCUN1D1, DDHD1, DDIT4, DDN, DDRGK1, DDX1, DDX10, DDX19B, DDX21, DDX24, DDX27, DDX28, DDX41, DDX49, DDX52, DDX54, DDX55, DECR1, DEPDC7, DERL1, DFFA, DGAT1, DGLUCY, DHCR7, DHDH, DHODH, DHRS7B, DHX32, DHX33, DHX34, DHX36, DHX37, DHX40, DHX57, DIPK1A, DIPK1B, DIRAS1, DIS3L, DLX4, DMKN, DNAAF2, DNAAF3, DNAJA2, DNAJA4, DNAJB4, DNAJC2, DNAJC22, DNAJC25, DNAJC30, DNMT3B, DNPEP, DOC2A, DOC2B, DOCK6, DOK1, DOK4, DONSON, DOT1L, DPEP1, DPF1, DPF2, DPH1, DPH2, DPH5, DPM3, DPP4, DPY19L4, DPYSL3, DRAM1, DRG1, DSCC1, DSE, DSTYK, DUS2, DUSP1, DUSP11, DUSP2, DUSP8, DUSP9, DVL2, DYRK2, DYRK3, E2F2, E2F5, E2F8, EAPP, EBAG9, EBP, EBPL, ECH1, ECI2, ECSIT, EEF1AKMT1, EEF1D, EEF2KMT, EEFSEC, EFNA1, EFNB1, EFR3A, EGLN1, EHHADH, EID1, EID2, EIF1AX, EIF1B, EIF2B1, EIF3A, EIF3E, EIF3G, EIF3H, EIF3M, EIF4A3, EIF4B, EIF4E, EIF4EBP1, EIF4EBP2, EIF4H, ELF3, ELMO2, ELOA, ELOVL5, ELOVL6, ELP2, EMC10, EMC2, EMC7, EML1, EMP2, ENAH, ENC1, ENDOG, ENTPD1, ENTPD7, ENTR1, ENTREP3, ENY2, EPB41L1, EPB41L4B, EPB41L5, EPCAM, EPHX1, EPN2, EPN3, EPPK1, ERCC6, ERG28, ERGIC3, ERI1, ERICH5, ERVMER34-1, ESCO2, ESF1, ESRP1, ETFB, ETNK2, EVA1B, EVI5, EXD2, EXOC1, EXOC6B, EXOSC2, EXOSC4, EXOSC5, EXOSC6, EXOSC7, EXT1, F2R, F2RL1, FAAH, FABP5, FADS1, FAHD1, FAM110A, FAM117A, FAM117B, FAM135A, FAM161A, FAM217B, FAM222A, FAM241A, FAM53B, FAM53C, FAM86B1, FAM91A1, FARSA, FARSB, FASN, FASTKD1, FASTKD2, FASTKD4, FBL, FBXL12, FBXL15, FBXL4, FBXL6, FBXO21, FBXO30, FBXO31, FBXO45, FBXO46, FBXW9, FCHO1, FDFT1, FDX1, FERMT2, FES, FGD1, FGFR3, FGFR4, FHOD1, FITM2, FKBP11, FKBP5, FLNC, FMC1-LUC7L2, FNDC10, FOSL2, FOXA3, FOXC1, FOXD4, FOXF1, FOXK1, FOXO1, FOXO3, FOXO4, FRA10AC1, FRAT2, FSCN1, FSD1, FTL, FXR2, FZD3, FZD4, FZD6, FZD7, G3BP2, GABRQ, GADD45GIP1, GAL, GALK1, GALM, GALNT14, GALNT18, GALNT3, GALNT6, GAR1, GAREM1, GAREM2, GARIN5A, GART, GATA2, GATAD2A, GATAD2B, GATB, GATC, GBA1, GBE1, GCAT, GCFC2, GCH1, GCNT1, GCSH, GDAP1, GDE1, GDPD1, GEMIN2, GEMIN5, GEMIN6, GEMIN7, GET3, GFM1, GFOD2, GFUS, GGA3, GGCT, GGT7, GIGYF1, GIN1, GIT1, GJA3, GJB5, GLB1L2, GLG1, GLI4, GLIPR2, GLMN, GLO1, GLOD4, GLRX2, GNA13, GNAI1, GNG12, GNL2, GNL3, GNPDA1, GOLM1, GON7, GPAA1, GPI, GPR157, GPR63, GPR75-ASB3, GPRC5B, GPRC5C, GRB14, GRHL2, GRIN2D, GRINA, GRK3, GRN, GRPEL1, GSDMD, GSPT1, GSR, GSTCD, GTF2A1, GTF2E1, GTF3A, GTF3C1, GTF3C2, GTF3C3, GTF3C5, GTPBP1, GTPBP3, GTPBP8, GUF1, GULP1, H1-0, H1-10, H1-2, H2AC25, H2AJ, H2BC12, H2BC5, H3-3A, HABP4, HACL1, HADHA, HAPLN3, HAS3, HAT1, HDAC5, HDDC2, HDHD3, HDHD5, HEATR3, HECA, HELLS, HERC5, HHEX, HIBCH, HIC2, HIGD1A, HILPDA, HIP1R, HLA-A, HLA-B, HMGCS1, HMOX1, HNRNPH2, HOMER1, HOXA10, HOXC9, HPCAL4, HPRT1, HPSE, HR, HSBP1L1, HSD17B8, HSD3B7, HSDL2, HSF1, HSP90AA1, HSPA12A, HSPA1A, HSPA1B, HSPA4, HSPA4L, HSPB1, ICAM1, ICAM5, ICOSLG, ID1, ID3, IDI1, IER5, IFI35, IFI6, IFIH1, IFIT5, IFNGR1, IFNLR1, IFT122, IFT43, IFT57, IFT88, IFTAP, IGBP1, IGF2, IGF2BP3, IGFBP2, IGSF9, IKZF5, IL4R, ILKAP, IMP3, IMP4, IMPA2, IMPACT, IMPDH2, INAFM1, INAFM2, INAVA, INO80B, INTS10, INTS8, INTU, IP6K1, IPO11, IPO5, IQANK1, IRF2BP2, IRS1, IRX4, ISCA1, ISG15, ISOC2, ITPA, ITPRIPL1, IVD, JAGN1, JMY, JPH1, JRK, JUNB, JUND, KANK2, KARS1, KATNB1, KBTBD6, KCNAB2, KCNH3, KCNJ11, KCNJ12, KCNK6, KCNS3, KCTD11, KCTD6, KDF1, KDM1A, KDM2B, KDM5B, KDM6B, KDM7A, KIAA1143, KIF26A, KIF3A, KIFC2, KIN, KITLG, KLC3, KLF10, KLF3, KLF4, KLHDC3, KLHDC8B, KLHL21, KLHL29, KLHL9, KLK8, KNOP1, KPNA6, KREMEN1, KRT13, KRT20, KRT222, KRT6A, KRTCAP3, LACTB2, LAD1, LAGE3, LAMC1, LAMC3, LAP3, LAPTM4B, LARS1, LAS1L, LBR, LCMT2, LDAH, LEMD3, LENG9, LEO1, LETM1, LGMN, LGR4, LHX2, LIAS, LIG3, LIG4, LIMA1, LIN9, LIPA, LITAF, LMTK3, LMX1B, LONP1, LPAR3, LPCAT2, LRATD2, LRFN1, LRP3, LRP4, LRPPRC, LRRC1, LRRC3, LRRC61, LTA4H, LTB4R, LUC7L, LY6E, LYRM7, LYSET, MAF1, MAGEF1, MAGI1, MAK16, MAL2, MALSU1, MAN1A1, MAN2B1, MAP2K4, MAP3K21, MAP6D1, MAP7, MAPK15, MAPK8IP2, MAPRE2, MARCKS, MARCKSL1, MARS2, MARVELD1, MAST3, MATCAP2, MATR3, MBD6, MBOAT1, MCAM, MCAT, MCEE, MCM10, MCM4, MCM5, MCM6, MCU, MDH1, MDK, ME1, ME2, MECR, MED20, MEGF8, MEST, METAP1, METAP1D, METTL23, METTL8, MFGE8, MIF, MIIP, MIMS1, MIMS2, MIPEP, MISP, MKRN3, MLF1, MLKL, MLLT6, MLXIP, MLXIPL, MMACHC, MMS19, MOCS1, MOSPD1, MPDU1, MPHOSPH6, MPI, MPLKIP, MPP7, MPZL1, MPZL2, MRFAP1, MRFAP1L1, MRM1, MRM3, MRNIP, MROH1, MROH6, MRPL13, MRPL14, MRPL15, MRPL2, MRPL21, MRPL32, MRPL36, MRPL40, MRPL42, MRPL45, MRPL47, MRPL50, MRPL57, MRPS17, MRPS27, MRPS31, MRPS33, MRPS5, MSANTD2, MSH6, MSRB1, MSX2, MT-ATP6, MT-ATP8, MT-CO2, MT-CO3, MT-CYB, MT-ND4, MT-ND4L, MT-ND6, MTA3, MTAP, MTBP, MTDH, MTFMT, MTFP1, MTIF2, MTPAP, MTREX, MTURN, MVD, MXI1, MYBL2, MYC, MYCBP, MYH14, MYL9, MYO10, MYO1B, MYO1D, MYO1E, MYRF, NAA15, NAA16, NAA20, NAA25, NAA50, NADK, NAE1, NAGPA, NAGS, NALF2, NAMPT, NANP, NAP1L1, NAPRT, NARS2, NASP, NAT14, NAV1, NAXE, NBN, NBPF1, NBPF3, NCBP2AS2, NCKAP5L, NCOA5, NDFIP1, NDUFA13, NDUFA5, NDUFAF2, NDUFB9, NDUFS5, NDUFV3, NEBL, NECAP2, NECTIN1, NEDD1, NELFA, NELFCD, NENF, NES, NEURL4, NFATC1, NFATC2IP, NFATC3, NFIA, NFIL3, NFKBIB, NFKBIE, NGDN, NGFR, NGLY1, NHERF1, NHERF2, NIFK, NINJ1, NIPAL1, NIT2, NKD2, NKIRAS1, NKX1-2, NLE1, NLN, NLRP2, NMD3, NMU, NOA1, NOAZFP, NOC3L, NOC4L, NOCT, NOL10, NOL11, NOL8, NOLC1, NOP14, NOP16, NOPCHAP1, NOTCH2, NPIPB3, NPIPB4, NPM1, NPNT, NR2F6, NR4A1, NR6A1, NRARP, NSL1, NSMCE2, NSMF, NSUN4, NTAQ1, NTHL1, NTMT1, NUBP2, NUCLEOLIN, NUDCD1, NUDT12, NUDT16, NUDT3, NUDT4, NUP133, NUP155, NUP160, NUP35, NUP42, NUP88, NXN, NXPH4, OAF, OAS3, OCIAD1, OGDHL, OGFRL1, OLFM2, OPA3, ORAI1, ORC5, ORMDL2, OSGEPL1, OSGIN2, OSR2, OSTC, OTUD5, OTUD6B, OVOL1, OXR1, PABIR1, PABIR2, PABPC1, PABPC4, PACS1, PACSIN3, PAICS, PAIP2, PALLD, PALM3, PAM, PANK1, PARD6B, PARM1, PARS2, PBX1, PBXIP1, PCBP1, PCCB, PCDH7, PCF11, PCID2, PCMTD2, PCOLCE2, PCYOX1L, PDCD2L, PDCD4, PDE4A, PDE8A, PDF, PDHB, PDIA5, PDK3, PDLIM1, PDLIM5, PDP1, PEAR1, PEBP1, PELP1, PEPD, PES1, PET117, PEX11A, PEX13, PEX26, PFAS, PFN2, PGAM5, PGM3, PGRMC1, PGRMC2, PHB1, PHF13, PHF2, PHF3, PHKA1, PHKG2, PHLDA3, PHYH, PIAS1, PIAS2, PIGM, PIGS, PIGW, PIK3AP1, PIK3CD, PILRB, PIM2, PINK1, PINX1, PIP4K2A, PIR, PISD, PITX1, PLA2G4A, PLAAT3, PLCD1, PLCG2, PLEKHA1, PLEKHA6, PLEKHF2, PLIN2, PLPP6, PLS1, PLS3, PLXNA1, PLXND1, PM20D2, PMF1, PNKD, PNMA1, PNP, PNRC2, POLD2, POLG, POLG2, POLR1B, POLR1C, POLR1G, POLR2K, POLR3B, POLR3E, POLR3G, POLR3H, POLRMT, POP1, POP7, POR, POU2F1, PPARG, PPAT, PPFIA3, PPM1B, PPM1D, PPP1CB, PPP1CC, PPP1R16A, PPP1R3B, PPP1R9B, PPP2CA, PPP2R1B, PPP2R2D, PPT1, PPT2, PRCP, PRDX3, PRDX4, PRDX5, PRKD2, PRMT2IP, PRMT5, PRMT6, PROCR, PROM1, PROS1, PRPS2, PRR12, PRR13, PRR3, PRR5, PRRC1, PRRC2C, PRSS3, PRUNE1, PRXL2C, PSAP, PSMA2, PSMA4, PSMA5, PSMC4, PSMC5, PSME4, PSMF1, PSMG1, PSTPIP2, PTCD3, PTEN, PTER, PTGES, PTGES3, PTGR3, PTK2, PTP4A1, PTP4A3, PTPMT1, PTPN13, PTPN2, PTPRU, PUDP, PUF60, PUS3, PUS7, PUSL1, PWP2, PXK, PYCR3, PYGL, PYURF, QPCTL, QTRT1, R3HCC1L, RAB17, RAB25, RAB31, RAB36, RAB3D, RAB3IL1, RAB4A, RAB5A, RAB8B, RAB9A, RABAC1, RABEP1, RAC3, RAD21, RAD51C, RAD54B, RADX, RALA, RAP1GAP, RAP1GAP2, RAP2A, RAP2B, RARS1, RASAL1, RASGEF1A, RASL11A, RASSF2, RB1CC1, RBBP9, RBM27, RBM38, RBM47, RCC2, RCL1, RCOR1, RCOR2, RDH10, RDX, RECQL4, REEP6, REXO4, RFLNB, RGS10, RGS16, RGS2, RHBDD1, RHOU, RHOV, RHPN1, RIC1, RIDA, RILP, RINL, RIPK2, RIPK4, RITA1, RMI2, RMND5A, RNASET2, RNF114, RNF139, RNF149, RNF223, RNF25, RNF44, RNF5, RNF7, RNFT1, RNMT, RNPEP, ROMO1, RPAP1, RPF2, RPL10A, RPL12, RPL13, RPL17, RPL18, RPL22, RPL23, RPL23A, RPL27, RPL3, RPL30, RPL32, RPL34, RPL36A, RPL37, RPL39, RPL4, RPL5, RPL8, RPL9, RPP25, RPP40, RPS10, RPS11, RPS15A, RPS18, RPS24, RPS27A, RPS6KA5, RPS6KB1, RPSA2, RPUSD2, RPUSD3, RPUSD4, RRM2B, RRP1, RRP12, RRP15, RRP1B, RRP8, RRP9, RRS1, RSL1D1, RTKN2, RTL8A, RTN2, RUSC1, RUVBL1, RWDD2B, RXYLT1, S100A14, SAC3D1, SACK1H, SAFB, SAMD11, SAMD13, SAMD5, SAMM50, SAP130, SAPCD2, SASH1, SAT1, SAYSD1, SBF1, SBNO1, SCAMP1, SCAMP2, SCAND1, SCARB1, SCLY, SCMH1, SCML2, SCN5A, SCO1, SCPEP1, SCRIB, SCRN1, SDAD1, SDE2, SDHAF1, SDHAF3, SDR42E1, SDSL, SEC23IP, SELENOI, SELENOM, SELENOO, SELENOT, SENP6, SEPHS2, SERBP1, SERINC5, SERTAD3, SEZ6L2, SF3A2, SF3B2, SF3B5, SF3B6, SFXN4, SH2B2, SH2D5, SH3BP1, SH3PXD2B, SHARPIN, SHISA5, SHLD2, SHQ1, SIDT2, SIK1, SIK3, SIM2, SIRAL1, SIRAL2, SIX5, SKP1, SLBP, SLC11A2, SLC16A1, SLC1A5, SLC25A1, SLC25A17, SLC25A19, SLC25A22, SLC25A23, SLC25A28, SLC25A32, SLC25A33, SLC25A36, SLC25A42, SLC25A44, SLC26A2, SLC27A2, SLC27A3, SLC29A1, SLC29A3, SLC2A6, SLC2A8, SLC30A3, SLC31A1, SLC33A2, SLC35A1, SLC35A4, SLC35D4, SLC35F2, SLC35G1, SLC38A2, SLC38A9, SLC39A10, SLC39A3, SLC39A4, SLC44A2, SLC44A3, SLC45A1, SLC45A4, SLC48A1, SLC49A4, SLC4A11, SLC4A7, SLC52A2, SLC52A3, SLC68A1, SLC6A6, SLC6A8, SLC7A2, SLC8B1, SLC9B2, SLX9, SMARCA2, SMARCA5, SMARCC1, SMARCD2, SMC3, SMIM13, SMKR1, SMPDL3B, SNAI1, SNAP47, SNAPC2, SNAPC4, SNAPC5, SNN, SNORC, SNRNP48, SNRPD2, SNTA1, SNU13, SNX2, SOCS6, SOD1, SORD, SOX12, SOX18, SOX8, SPAG1, SPDL1, SPIRE1, SPNS1, SPRYD4, SPSB1, SPTSSA, SQLE, SQSTM1, SRC, SRM, SRMS, SRPK1, SRPRB, SRRD, SS18L2, SSB, SSBP3, SSBP4, SSTR5, ST13, ST3GAL1, ST6GALNAC6, STAG2, STAT6, STEAP3, STING1, STK10, STK17B, STK3, STK35, STK36, STOM, STRIP1, STRIP2, STX6, STXBP1, STXBP3, STYXL1, SUCLG2, SUMF1, SUMO3, SUPT5H, SURF6, SUSD3, SYK, SYMPK, SYNE4, SYNGR2, SYPL1, SYT7, SYTL2, SZRD1, TACO1, TAF12, TAF1B, TAF2, TAF4B, TAF5, TAF7, TAF8, TAGLN, TARS3, TATDN1, TBC1D12, TBC1D16, TBC1D23, TBC1D30, TBC1D31, TBKBP1, TBL3, TBPL1, TBX3, TCEAL4, TCF7L2, TCOF1, TCP1, TELO2, TENT4B, TENT5A, TERF1, TFAM, TFAP2C, TFAP2E, TFAP4, TFB2M, TGFB1, TGFBR1, THADA, THEM6, THEMIS2, THOC3, THUMPD2, TIGD1, TIGD5, TIMM17B, TIMM21, TIMM29, TIMM8A, TIMM8B, TIMMDC1, TIMP3, TIPIN, TLCD1, TLCD5, TLE3, TMCC1, TMED5, TMEM11, TMEM121, TMEM125, TMEM126B, TMEM131L, TMEM135, TMEM151A, TMEM167A, TMEM177, TMEM179B, TMEM187, TMEM200B, TMEM205, TMEM208, TMEM38A, TMEM41B, TMEM50A, TMEM52, TMEM54, TMEM59, TMEM59L, TMEM64, TMEM67, TMEM69, TMEM86B, TMEM9, TMEM97, TMEM98, TMT1B, TNKS2, TNNI3, TOB1, TOM1, TOMM34, TOMM40L, TONSL, TOP1MT, TOP3B, TOX2, TP53INP1, TP53INP2, TPCN2, TPD52L1, TPP1, TPRA1, TPST2, TPT1, TRAF3, TRAF3IP2, TRAFD1, TRAPPC2L, TRAPPC6A, TRIAP1, TRIB1, TRIM14, TRIM21, TRIM23, TRIM25, TRIM28, TRIM3, TRIM6, TRIM62, TRIM72, TRIML2, TRIP4, TRIT1, TRMT1, TRMT10A, TRMT10C, TRNT1, TRUB2, TSEN2, TSEN54, TSLIG3A, TSPAN14, TSPAN15, TSPAN33, TSPAN6, TSPYL2, TSPYL4, TST, TTC21B, TTC39C, TTC5, TTLL12, TTLL4, TTPAL, TTYH2, TUBA1A, TUBA4A, TUBB4A, TUBGCP5, TUFT1, TUG1, TUT1, TXLNG, TXNRD1, TYK2, TYSND1, TYW2, UAP1L1, UBA2, UBA3, UBA5, UBALD1, UBAP1, UBB, UBE2G2, UBE2H, UBE2L6, UBE2O, UBE2Q2, UBE2V2, UBIAD1, UBL7, UBXN8, UCHL3, UCK2, ULK1, UMPS, UNC13B, UNK, UPF2, UQCR10, USO1, USP10, USP11, USP15, USP43, USP7, UTP23, UTP25, UTP3, UTP4, UTP6, VAPA, VARS1, VASP, VAV1, VDAC3, VDR, VGLL4, VIRMA, VMA21, VOPP1, VPS13B, VPS25, VPS28, VPS51, VRK1, VWA1, WASF3, WASHC5, WDCP, WDR3, WDR43, WDR45, WDR46, WDR48, WDR54, WDR55, WDR74, WDR89, WDR91, WFS1, WHRN, WIPF3, WLS, WNK2, WNT10B, WNT3A, WNT7B, WWC2, XAB2, XPC, XPNPEP3, XPO5, XPO6, XPR1, XRN2, XXYLT1, YAE1, YBX1, YIF1A, YIPF2, YJEFN3, YLPM1, YTHDC2, YTHDF1, YWHAZ, ZBED5, ZBTB11, ZBTB2, ZBTB7B, ZC3H12A, ZC3H3, ZCCHC10, ZCCHC14, ZCCHC7, ZFAND6, ZFP36L2, ZFP90, ZFTRAF1, ZHX1, ZHX2, ZIC5, ZMAT2, ZMYM1, ZNF107, ZNF114, ZNF121, ZNF134, ZNF14, ZNF143, ZNF146, ZNF16, ZNF211, ZNF215, ZNF22, ZNF227, ZNF266, ZNF267, ZNF282, ZNF296, ZNF320, ZNF398, ZNF440, ZNF468, ZNF480, ZNF485, ZNF503, ZNF513, ZNF516, ZNF561, ZNF57, ZNF581, ZNF584, ZNF587B, ZNF600, ZNF616, ZNF620, ZNF622, ZNF664, ZNF687, ZNF696, ZNF7, ZNF703, ZNF706, ZNF707, ZNF761, ZNF827, ZNF83, ZNF830, ZNF845, ZNHIT2, ZNRD2, ZNRF2, ZP3, ZSWIM1
Column: supp_gkv1530_nar-03272-v-2015-File014.xlsx-All_downregulated_genes_E7Del-gene_name
Caption: SUPPLEMENTARY DATA

Genes (1697): AADAC, AADAT, ABCA2, ABCC1, ABCC3, ABCD1, ABHD12B, ABI2, ABL2, ABLIM3, ABR, ACAA2, ACADM, ACAP3, ACER3, ACOT7, ACOT9, ACTB, ACTG1, ACTN4, ACTR1A, ACVR1, ACYP1, ADAM15, ADAM19, ADAM22, ADAM9, ADAMTS14, ADAT1, ADCK2, ADCY6, ADCY9, ADGRA2, ADGRF1, ADGRG1, ADIPOR1, ADIPOR2, ADORA2B, AEBP2, AGBL5, AGO3, AGPAT3, AHNAK, AHNAK2, AHR, AIDA, AK4, AKIP1, ALAD, ALCAM, ALDH1A3, ALDH5A1, ALDH6A1, AMFR, AMOTL1, AMOTL2, ANAPC15, ANKH, ANKLE2, ANKRD10, ANKRD11, ANKRD13D, ANKRD22, ANKRD26, ANKRD27, ANKRD28, ANKRD50, ANKRD52, ANKS6, ANLN, ANO1, ANO6, ANTXR1, ANTXR2, ANXA1, ANXA2, ANXA3, ANXA4, ANXA6, AOPEP, AP1S2, AP2B1, AP3M1, AP3M2, AP4M1, APBB2, APBB3, APEX2, APIP, APOBEC3B, APOBEC3C, APOBEC3D, APOBEC3F, APOL2, APP, AQP3, ARAP2, ARAP3, ARB2A, ARF4, ARF5, ARF6, ARFRP1, ARHGAP11A, ARHGAP11B, ARHGAP18, ARHGAP21, ARHGAP29, ARHGAP33, ARHGAP42, ARHGEF10, ARHGEF11, ARHGEF2, ARHGEF3, ARHGEF5, ARL16, ARL4C, ARL4D, ARL6IP6, ARPC1A, ARPC2, ARPC3, ARTN, ASAP2, ASB1, ASPH, ASPM, ATAT1, ATF1, ATF6B, ATF7, ATF7IP, ATG16L1, ATG7, ATL3, ATN1, ATOX1, ATP11A, ATP1A1, ATP1B1, ATP2B1, ATP5MC2, ATP6V0A2, ATP8B3, ATRX, ATXN2L, ATXN7L3, AVL9, AXL, AZI2, B3GLCT, B3GNT2, B4GALNT1, B4GALNT3, B4GALT6, B4GALT7, B9D2, BABAM2, BACE1, BACH1, BAG6, BAZ1B, BBLN, BCAP29, BCAR1, BCAR3, BCL2L1, BCL2L2, BCL6, BCL7C, BCL9, BCL9L, BCORL1, BHLHE40, BHLHE41, BICD1, BKGD, BLTP1, BMAL1, BMAL2, BMERB1, BMP2K, BMP8A, BNIP2, BORCS5, BPHL, BRD10, BRPF3, BSDC1, BTBD10, BTBD3, BTG1, BTN2A1, C11orf68, C12orf57, C15orf40, C19orf33, C1GALT1, C1RL, C2CD4C, C2CD5, C3orf18, C6orf136, C8orf58, C9orf40, CAB39, CABIN1, CABLES2, CADPS2, CALB2, CALU, CAMK2D, CAMK2N1, CAMSAP1, CAMTA2, CAP1, CAP2, CAPN1, CAPN2, CAPRIN2, CARD19, CARS2, CASP8AP2, CAV1, CAV2, CAVIN3, CBX6, CBX7, CC2D1B, CCDC120, CCDC71L, CCDC77, CCDC82, CCDC88A, CCDC91, CCDC93, CCDC97, CCDC9B, CCHCR1, CCM2, CCNB2, CCND1, CCNJL, CCNL1, CCNY, CCSER2, CD109, CD151, CD22, CD44, CD47, CD58, CD59, CD83, CD9, CDC16, CDC25C, CDC27, CDC42BPA, CDC42BPG, CDC42EP2, CDC42EP3, CDC42SE1, CDC50A, CDCA3, CDCA8, CDCP1, CDK14, CDK18, CDK19, CDK2AP2, CDK5, CDK5R1, CDK6, CDKN1B, CDKN2C, CDKN2D, CEMIP2, CENPI, CENPK, CENPL, CENPN, CENPW, CEP120, CEP128, CEP152, CEP170, CEP20, CEP250, CEP290, CEP70, CEP78, CEP89, CERK, CFLAR, CGGBP1, CHD1, CHDH, CHMP2B, CHMP6, CHPF, CHRNB1, CHST15, CHST6, CHSY1, CHUK, CIC, CIP2A, CIT, CITED4, CKAP2, CKAP2L, CKAP4, CKAP5, CLCC1, CLCF1, CLDN12, CLDN4, CLEC16A, CLIC1, CLIC4, CLIP1, CLIP4, CLMN, CLSTN3, CMAS, CMPK1, CMTM6, CMTM7, CMTR2, CNIH4, CNN2, CNPPD1, CNTNAP3, CNTNAP3B, CNTRL, COA1, COASY, COG7, COL12A1, COL13A1, COL17A1, COL18A1, COL4A4, COL9A3, COMMD2, COP1, COPB1, COPB2, COPG1, COPS7A, CORO1B, CORO1C, CORO2A, CORO2B, COX20, CPA4, CPNE2, CPPED1, CPTP, CRACR2A, CREB3L2, CREBL2, CRELD1, CRIM1, CROCC, CSGALNACT2, CST6, CTDSPL, CTHRC1, CTNNA1, CTNNAL1, CTNNBIP1, CTSH, CTSZ, CTTN, CUEDC1, CUL7, CUL9, CYB561A3, CYB5B, CYB5D2, CYFIP1, CYP24A1, CYP26B1, CYP27B1, CYP4F11, CYTH2, DAG1, DAP, DAZAP2, DBP, DCAF11, DCAKD, DCBLD2, DCLRE1A, DCLRE1B, DCP1B, DCTN6, DCUN1D3, DDA1, DDHD2, DDR1, DDX11, DDX17, DDX47, DDX59, DEGS1, DENND11, DENND2D, DENR, DERL2, DGKQ, DHPS, DHRS1, DIAPH3, DIP2A, DLG1, DLG3, DLG5, DLGAP4, DMTN, DNAJB2, DNAJB6, DNAJB9, DNAJC13, DNAJC14, DNAJC3, DNAJC9, DNAL1, DNER, DNMBP, DNMT3A, DNTTIP1, DOCK1, DOCK5, DOCK7, DOCK9, DOP1B, DPP8, DPP9, DPY19L1, DPYSL2, DSC2, DSC3, DSG2, DST, DTX2, DUSP22, DUSP4, DUSP6, DVL1, DYNLL2, DYNLRB1, DYNLT3, DYRK4, E2F1, E2F4, E2F7, ECD, ECE1, ECPAS, ECT2, EDEM2, EEA1, EEIG1, EEPD1, EFNA2, EFNB2, EGFR, EGR1, EHBP1L1, EHD1, EHD4, EHF, EIF1, EIF2D, ELFN2, ELK1, ELK3, ELOVL7, EMC1, EML3, EMP1, EMP3, ENDOD1, ENKD1, ENO2, ENO3, ENPP4, ENTPD4, EOGT, EPB41, EPC1, EPG5, EPHA2, EPN1, EPS8, EPS8L1, ERC1, ERCC1, ERCC6L2, EREG, ERFE, ERGIC2, ERLEC1, ERLIN1, ESYT2, ETNK1, ETV5, ETV6, EVPL, EXOC5, EXOC7, EXTL3, EYA3, EZR, FADD, FAF1, FAHD2A, FAM107B, FAM110C, FAM111B, FAM114A1, FAM149B1, FAM168A, FAM177A1, FAM20B, FAM216A, FAM219B, FAM3C, FAM76B, FAM89B, FANCB, FANCC, FANCL, FAR1, FAR2, FARP1, FAT1, FBF1, FBH1, FBLN1, FBRS, FBXL14, FBXL17, FBXL19, FBXO27, FBXO44, FBXO9, FBXW2, FCHSD2, FEM1C, FERMT1, FERRY3, FGF19, FGF9, FGFR1OP2, FGFR2, FGFRL1, FHL2, FIBCD1, FIGNL1, FKBP10, FKBP9, FLNA, FLOT2, FLYWCH1, FN3K, FNBP1L, FNDC3A, FNDC3B, FOSL1, FOXJ2, FOXM1, FRAS1, FRMD5, FRMD6, FUT4, FUT8, FXYD5, G3BP1, GABARAPL1, GABPA, GABPB1, GABPB2, GABRP, GALE, GALNS, GALNT11, GALNT12, GALNT2, GALNT5, GALNT7, GANAB, GAPDH, GAS2L1, GAS2L3, GAS6, GATAD1, GBA2, GCC1, GDA, GFI1, GJB3, GLCE, GLS, GLT8D1, GNB1, GNB3, GOLGA1, GOLGA3, GOLGA4, GOLIM4, GOLM2, GOLT1B, GORAB, GPANK1, GPATCH11, GPC4, GPD2, GPR137, GPR153, GPR161, GPRC5A, GPSM2, GPX1, GPX8, GRIN2B, GRK2, GSK3B, GSN, GUCD1, GXYLT1, H6PD, HACD1, HAGH, HAX1, HBE1, HCN3, HDAC4, HDAC6, HDAC8, HDLBP, HEBP1, HECTD3, HERC2, HES1, HES2, HES4, HES6, HGSNAT, HHLA1, HIF1A, HIF1AN, HINT3, HIRIP3, HIVEP3, HJURP, HLTF, HMGN5, HOMER3, HOXB3, HOXB4, HOXB5, HOXB6, HOXB7, HOXB8, HP1BP3, HPCAL1, HPF1, HS3ST1, HSDL1, HSPA13, HSPG2, HTATSF1, HTR1D, HUS1, HYI, HYOU1, IARS2, ICMT, IER3, IFI27L1, IFIT1, IFNGR2, IFRD1, IFT140, IGF2R, IKBIP, IKBKB, IL13RA1, IL17RA, IL17RB, IL17RD, ILK, IMPA1, INF2, ING4, INO80, INO80D, INPP1, INPP4B, INPP5F, INPPL1, INTS13, INTS3, INTS7, IPO8, IQCJ-SCHIP1, IQGAP1, IRAK1, IRF2BPL, IRS2, ITFG1, ITFG2, ITGA3, ITGA6, ITGAE, ITGB4, ITGB5, ITPKA, ITPKB, ITPR3, ITPRIP, JADE1, JADE2, JAK1, JCAD, JKAMP, JOSD2, JRKL, KAT5, KBTBD2, KCMF1, KCNK1, KCNN4, KCTD15, KCTD18, KCTD2, KCTD3, KCTD5, KCTD7, KCTD9, KDM1B, KDM4B, KDM5A, KHNYN, KIAA0040, KIAA1191, KIF13B, KIF15, KIF20A, KIF5B, KIRREL1, KISS1R, KLC1, KLC2, KLF12, KLF2, KLF6, KLHL2, KLHL27, KLHL42, KLHL5, KLK7, KLRC2, KRAS, KRIT1, KRR1, KRT15, KRT19, KRTCAP2, KTN1, KXD1, L1CAM, LAMA5, LAMB3, LAMC2, LASP1, LATS1, LATS2, LCOR, LDAF1, LDHB, LDLR, LDLRAP1, LENG8, LETM2, LGALS1, LGALS3, LHFPL2, LHPP, LIF, LIN52, LIX1L, LMBR1, LMF2, LMNA, LNPK, LONRF2, LOXL1, LOXL2, LPAR1, LPGAT1, LPIN3, LRBA, LRP6, LRP8, LRRC20, LRRC23, LRRC57, LRRFIP1, LRRFIP2, LRRK1, LTAP1, LTBP3, LTBR, LYPD6, LYRM1, M6PR, MACF1, MACIR, MACO1, MACROD1, MAFF, MAGEB17, MAGED1, MAGED2, MAGI3, MAGOHB, MALT1, MAML2, MAMLD1, MAN1B1, MAN2A2, MAN2B2, MANBA, MAP2K3, MAP3K14, MAP3K5, MAP3K6, MAP4, MAP4K4, MAP4K5, MAPK11, MAPK7, MAPK9, MAPKBP1, MARF1, MATCAP1, MBOAT7, MBP, MCFD2, MCMBP, MCOLN3, MCRIP1, MCRS1, MCTS1, MCUB, MCUR1, MDC1, MDFIC, MDM2, MDM4, MEAK7, MECP2, MED13L, MED17, MED21, MED22, MED23, MED25, MED8, MEF2D, MELTF, MEPCE, METTL17, METTL21A, METTL4, MEX3C, MFAP3L, MFSD6, MICAL1, MID1, MIF4GD, MIGA1, MINDY2, MINK1, MITD1, MKNK2, MLF2, MLPH, MLX, MMP14, MNAT1, MORC4, MOSMO, MPC1, MPG, MPHOSPH9, MPP1, MPRIP, MRAS, MRC2, MRGBP, MRPL51, MRPS16, MRPS23, MRPS35, MRTFA, MSANTD3, MSANTD4, MSI2, MSN, MSRA, MT1E, MT1X, MT2A, MTCH1, MTCL1, MTCL2, MTFR1L, MTIF3, MTMR2, MTMR6, MTUS1, MTX3, MUL1, MUS81, MYADM, MYBL1, MYEOV, MYH15, MYH9, MYL12A, MYL12B, MYLIP, MYO1C, MYOF, MYPOP, MZF1, MZT1, N4BP3, NAB1, NAB2, NABP2, NAGLU, NAT9, NAV3, NCAPD2, NCAPD3, NCAPG2, NCAPH2, NCEH1, NCK2, NCOA6, NCOR2, NCSTN, NDE1, NDEL1, NDRG3, NDUFA9, NDUFS4, NECAP1, NECTIN3, NEDD4L, NEK7, NELFB, NEMP1, NEMP2, NEO1, NETO2, NF2, NFAT5, NFE2L1, NFE2L3, NFIC, NFKB1, NFKBIA, NFKBIL1, NFYC, NHLRC3, NHSL1, NIBAN2, NIN, NIPA1, NKTR, NME1, NOB1, NOMO1, NOMO2, NOMO3, NOP2, NOTUM, NPAS2, NPC2, NPEPPS, NPTXR, NQO1, NR1D1, NR2C2, NR2F1, NR4A2, NSD2, NT5C2, NT5C3A, NT5DC2, NT5DC3, NT5E, NTN1, NTSR1, NUAK1, NUF2, NUMB, NUP210, NUP58, NUP62, OCRL, OFD1, OGDH, OGFR, OMA1, ONECUT3, OPHN1, OPTN, OR51B2, OR51B4, OR51B5, ORMDL1, OSBPL10, OSBPL3, OSBPL5, OSBPL7, OSMR, OTUB2, OTUD3, OXA1L, P3H3, P4HA2, PACS2, PACSIN2, PAFAH2, PAIP1, PAK1, PAK4, PALD1, PALS1, PAN2, PANK2, PAPSS1, PAQR4, PAQR5, PAQR6, PAQR7, PAQR8, PARD3, PARP16, PARP4, PARP6, PARP8, PARVA, PATL1, PBX3, PC, PCBD1, PCBP4, PCGF5, PCIF1, PCNX3, PCNX4, PDAP1, PDCD6IP, PDCL3, PDE4B, PDE6D, PDE7A, PDE9A, PDGFB, PDHX, PDIA4, PDLIM2, PDLIM7, PDPK1, PECR, PELI3, PEX11B, PEX5, PGAP3, PGS1, PHB2, PHC1, PHC2, PHF1, PHF10, PHF19, PHKA2, PHLDA1, PHLDA2, PI4KA, PI4KB, PIAS3, PIGX, PIK3R1, PIM3, PIP4K2B, PIP4P1, PIP5K1A, PITPNM2, PITRM1, PKN1, PKN2, PKN3, PKP4, PLA2G15, PLAU, PLAUR, PLD2, PLEKHA2, PLEKHA5, PLEKHB1, PLGRKT, PLIN3, PLK2, PLK4, PLOD1, PLOD2, PLOD3, PLP2, PLPP5, PLRG1, PLXNA3, PLXNB1, PMAIP1, PNISR, POC1B, POGLUT3, POLL, POLR3GL, POMGNT1, PON2, POPDC3, PPARD, PPFIA1, PPFIBP1, PPIA, PPIE, PPIH, PPIP5K1, PPM1F, PPP1R13L, PPP1R15A, PPP1R18, PPP1R26, PPP1R37, PPP1R9A, PPP3CB, PRAF2, PRAG1, PRDX2, PRIMPOL, PRKACA, PRKACB, PRKAG2, PRKAR1A, PRKCA, PRKCH, PRKD3, PRMT2, PRNP, PRPF40B, PRR11, PRSS12, PRSS22, PSD3, PSMC3IP, PSME1, PSME2, PTGFRN, PTGR1, PTK6, PTK7, PTMS, PTP4A2, PTPN1, PTPN12, PTPN14, PTPN21, PTPRA, PTPRF, PTPRJ, PTTG1IP, PXDC1, PXMP2, PXN, PYCR2, PYGB, PYROXD1, R3HDM2, RAB12, RAB1B, RAB24, RAB26, RAB38, RAB3IP, RAB4B, RABEP2, RABGGTA, RABGGTB, RAD17, RAD23A, RAD23B, RAD52, RAD54L, RAI1, RAI14, RAMP1, RAPGEF1, RASA1, RASA2, RASSF8, RBBP8, RBCK1, RBFOX2, RBM10, RBM14, RBM24, RBM26, RBM4B, RBM8A, RBMS2, RBMXL1, RBP1, RBP5, RECQL, REEP3, RER1, RETREG3, REV1, REXO1, RFNG, RGL3, RGP1, RGS12, RHNO1, RHOB, RHOBTB3, RHOT1, RIC8A, RIC8B, RILPL1, RIMS3, RIPK1, RMC1, RNASEH2A, RNF14, RNF144A, RNF182, RNF207, RNF213, RNF214, RNF215, RNF216, RNF24, RNF43, RNPEPL1, ROCK2, RP9, RPN2, RPS6KA1, RRAGB, RRBP1, RREB1, RSAD1, RSPH3, RSU1, RTBDN, RTKN, RTN4, RUFY2, RUNX1, RWDD4, RXRB, S100A10, S100A11, S100A16, S100A2, S100A4, S100A5, S100A6, SAV1, SBNO2, SCARA3, SCARB2, SCD5, SCGB3A2, SCNN1A, SCRN2, SCYL3, SDC4, SDR39U1, SEC14L2, SEC22C, SEC24C, SEC31B, SEL1L3, SELENOH, SELENON, SELENOS, SELENOW, SEMA3A, SEMA3B, SEMA4C, SEMA6B, SEMA7A, SENP3, SENP5, SERINC2, SERPINA1, SERPINB1, SERPINB5, SERPINB8, SERPINB9, SERPINE1, SERPINE2, SERPINI1, SERTAD2, SFMBT1, SFXN1, SGCE, SGMS2, SGO1, SGPL1, SH2B3, SH2D3A, SH3BGRL, SH3BP4, SH3D19, SH3GLB1, SH3KBP1, SH3RF1, SH3RF2, SH3TC2, SHB, SHFL, SHOX2, SHROOM3, SIMC1, SIPA1L1, SIPA1L2, SIPA1L3, SIRPA, SIRT5, SIX4, SKA1, SKAP1, SLAIN2, SLC17A5, SLC1A1, SLC20A1, SLC25A14, SLC25A24, SLC25A40, SLC25A43, SLC27A1, SLC35A5, SLC35B2, SLC35E2B, SLC35F3, SLC36A1, SLC39A13, SLC41A3, SLC4A3, SLC66A1, SLC75A1, SLC7A11, SLC9D1, SLCO1B3, SLCO4A1, SLX4, SMAD3, SMARCAL1, SMARCD3, SMC5, SMG5, SMG9, SMIM19, SMIM20, SMIM29, SMOX, SMPD1, SMTN, SMURF2, SMYD4, SNAPC3, SNCG, SNUPN, SNX10, SNX11, SNX14, SNX17, SNX19, SNX30, SNX7, SNX9, SOCS1, SOCS3, SOWAHC, SOX13, SOX9, SP140L, SPATA13, SPATS2L, SPEG, SPHK2, SPRED1, SPRY4, SPSB2, SPTAN1, SPTBN1, SRD5A1, SRGAP1, SRPRA, SRPX, SRSF4, SRSF5, SSH1, SSX2IP, ST3GAL2, STAG1, STAMBPL1, STAU2, STEAP1, STEAP2, STK11IP, STK24, STK25, STK26, STK38L, STK39, STK4, STMN3, STN1, STOX1, STRAP, STX1A, STX2, STYK1, SUCLG1, SUCO, SUGP2, SUGT1, SUN2, SUSD2, SYDE1, SYNE2, SYNJ2, SYT1, TADA2A, TADA3, TAPBP, TBC1D13, TBC1D2, TBC1D22A, TBC1D2B, TBC1D4, TBC1D5, TBC1D8, TCAF1, TCF19, TCF7L1, TEAD3, TEAD4, TECPR1, TEF, TENT5B, TERF2, TESC, TESK1, TFE3, TGFA, TGFBR2, TGM2, TGOLN2, THBS1, THYN1, TIAM1, TIGAR, TIMM50, TIMP1, TIMP2, TINAGL1, TINF2, TK2, TLCD4, TLE2, TLE5, TLN1, TLNRD1, TLX3, TM7SF3, TMBIM4, TMC4, TMED4, TMEM106C, TMEM109, TMEM127, TMEM131, TMEM140, TMEM143, TMEM158, TMEM181, TMEM184A, TMEM184B, TMEM209, TMEM214, TMEM221, TMEM222, TMEM44, TMEM51, TMEM87A, TMEM87B, TMSB10, TMSB4X, TMTC2, TMUB2, TMX3, TMX4, TNFRSF10D, TNFRSF12A, TNFRSF1A, TNFSF12, TNIK, TNPO2, TNRC18, TNS2, TNS4, TOP1, TOP6BL, TOR1A, TOR4A, TP53I13, TP73, TPCN1, TPGS2, TPI1, TPM3, TPST1, TRAM2, TRAPPC11, TRAPPC12, TRAPPC13, TRAPPC2, TRIB2, TRIM24, TRIM44, TRIM47, TRIM66, TRIM8, TRIO, TRIOBP, TRIP11, TRMT2B, TRPT1, TSC22D1, TSEN15, TSPAN1, TSPAN31, TSPAN4, TSPAN9, TSTD1, TTC13, TTC14, TTC19, TTC31, TTC7B, TTYH3, TUBB, TUBB2A, TUBG1, TULP3, TVP23B, TWF1, TXLNA, TXNDC9, UBAC1, UBASH3B, UBE2C, UBE2E3, UBE2F, UBE2I, UBE2S, UBE3B, UBE3C, UBTD1, UBTD2, UBXN2B, UCHL5, UFC1, UGGT1, UGGT2, UGP2, ULK3, UNC50, UQCC1, UROD, USE1, USF3, USP1, USP13, USP24, USP38, USP40, USP5, USP6NL, USP8, UXS1, VAMP1, VAMP2, VANGL1, VARS2, VCAN, VEZF1, VMP1, VPS26C, VPS36, VPS37A, VPS37C, VPS45, VSNL1, WASF2, WBP11, WDR1, WDR45B, WDR6, WDR7, WHR1, WNT16, WNT9A, WRN, WWC3, WWP2, WWTR1, XRCC4, YBX3, ZBED2, ZBTB12, ZBTB14, ZBTB22, ZBTB26, ZBTB34, ZBTB38, ZBTB4, ZBTB46, ZBTB47, ZBTB8A, ZC3H11A, ZC3H4, ZCRB1, ZDHHC11, ZDHHC20, ZDHHC3, ZFAND2B, ZFAND3, ZFAND5, ZFC3H1, ZFP91, ZFYVE27, ZFYVE28, ZGRF1, ZMIZ2, ZMYND8, ZNF184, ZNF219, ZNF280B, ZNF358, ZNF384, ZNF385A, ZNF512, ZNF512B, ZNF524, ZNF609, ZNF618, ZNF654, ZNF655, ZNF695, ZNF738, ZNF746, ZNF76, ZNF783, ZNFX1, ZNG1B, ZRANB2, ZSCAN9, ZWINT, ZYX, ZZEF1
Column: supp_gkv1530_nar-03272-v-2015-File014.xlsx-All_upregulated_genes_E7Del-gene_name
Caption: SUPPLEMENTARY DATA

Paper: PMC4872074 (part 1 of 2)
